Paper: PMC11873982
Gene lists read by software from the paper's tables and supplementary files (Rummagene). Names were converted to human gene symbols, whatever the organism studied; row order is not kept.

Column: TEMI_A_2467781_SM3248.docx-2-Gene_symbol
Genes (10): SERPINF1, GPR137C, ZNF254, YDJC, DUSP2, SYAP1, ADAMTS9, HS3ST3B1, CLU, CDH13

Column: TEMI_A_2467781_SM3248.docx-3-id
Genes (11): SERPINF1, CDH13, DUSP2, ZNF254, YDJC, SYAP1, HS3ST3B1, CLU, ADAMTS9, HIGD1A, GPR137C
